Paper: PMC12263829 (part 3 of 6)
Gene lists read by software from the paper's tables and supplementary files (Rummagene). Names were converted to human gene symbols, whatever the organism studied; row order is not kept.

Column: 41467_2025_61725_MOESM12_ESM.xlsx-FigS1f-FigS1f_left
Genes (1273): AARS1, ABCC4, ABCF2-H2BK1, ABHD16A, ABHD3, ABHD4, ABR, ACAD8, ACAP2, ACAT2, ACP2, ACSL4, ACSS2, ACVR1, ADAM10, ADAM17, ADAMTS1, ADAMTS4, ADAP1, ADARB1, ADCY9, ADGRA2, ADGRE5, ADIPOR1, ADK, ADNP2, ADRA1D, AGO1, AGO3, AGPAT2, AGPAT5, AHSA1, AIRIM, AKAP12, AKTIP, ALAD, ALCAM, ALDH16A1, ALDH7A1, ALG1, ALG2, ALS2, AMOTL1, ANAPC11, ANAPC13, ANKFY1, ANKH, ANKRD13B, ANKRD13C, ANKRD17, ANLN, ANO6, ANTXR1, AP1S1, AP1S2, AP3B1, AP3D1, AP4B1, AP5B1, APMAP, APOBEC3C, APOLD1, ARF3, ARFGAP2, ARHGAP10, ARHGAP12, ARHGAP18, ARHGAP23, ARHGAP31, ARHGEF11, ARHGEF17, ARID5B, ARIH1, ARL10, ARL14EP, ARL2, ARL5A, ARMC8, ARMH3, ARRDC3, ARSK, ASH1L, ATAD1, ATF1, ATF4, ATF6, ATL3, ATP1B3, ATP5PF, ATP6V0E1, ATP6V1D, ATPAF2, ATRX, ATXN7, ATXN7L3, AXL, AZIN1, B3GALNT2, B3GAT3, B3GLCT, B3GNT2, B4GALT3, BACE1, BAG2, BAG3, BAP1, BASP1, BCAP29, BCL6, BCL9L, BICD1, BIVM, BLOC1S5, BMPR2, BOK, BRD2, BRI3BP, BSDC1, BTBD2, BTG1, BTN3A2, C11orf24, C11orf68, C15orf40, C19orf25, C1GALT1, C1QBP, C1orf122, C1orf216, C2CD3, C2orf69, C6orf136, C6orf89, C8orf76, C9orf78, CACNA2D1, CACNB3, CAD, CADPS2, CALR, CAMKK2, CAMSAP2, CAPN15, CAPRIN1, CARM1, CASD1, CASP8AP2, CASTOR2, CAVIN1, CBR1, CBX6, CC2D1B, CCDC112, CCDC127, CCDC134, CCDC137, CCDC138, CCDC171, CCDC47, CCDC77, CCDC92, CCHCR1, CCM2, CCN1, CCN2, CCNB1IP1, CCND1, CCNY, CCZ1, CD164, CD2AP, CD44, CD47, CDC42BPB, CDC42EP3, CDC42EP4, CDC42SE2, CDCA5, CDIPT, CDK12, CDK14, CDK19, CDK2AP1, CDK6, CDON, CDS2, CDT1, CENPF, CENPQ, CEP170B, CEPT1, CERS5, CES2, CFAP20, CFAP97, CHCHD10, CHERP, CHIC1, CHMP3, CHPF2, CHSY1, CHTF8, CIC, CIPC, CIRBP, CKB, CLASP2, CLCC1, CLDN1, CLIC4, CLIP1, CLIP2, CLN6, CLN8, CMPK1, CNBP, CNEP1R1, CNNM3, CNNM4, CNOT10, CNPY2, CNPY4, CNRIP1, CNST, COA4, COL12A1, COL1A2, COL8A1, COMMD2, COMMD6, COPZ1, COX20, CPD, CPE, CPNE2, CPSF2, CPSF6, CREB3L2, CRIM1, CRK, CRKL, CRTC3, CRYZL1, CSNK1A1, CSNK1G2, CSTF1, CSTF3, CTDNEP1, CTDSP1, CTSL, CTTNBP2, CTXN1, CUEDC1, CUL2, CUX1, CXXC1, CYB561A3, CYB5R1, CYTL1, DAB2, DAB2IP, DBR1, DCAF8, DCP1A, DDR2, DDX19A, DENND4A, DENND5A, DEPDC1, DHCR24, DHRS7B, DHTKD1, DHX29, DIAPH3, DLC1, DLG1, DLG5, DLST, DMWD, DNAJA3, DNAJB4, DNAJC1, DNAJC16, DNAJC18, DNAJC3, DNAJC5, DNASE2, DPH5, DPY19L4, DPYSL5, DRAM1, DTL, DTWD2, DTX3, DTX3L, DUSP16, DUSP22, DUSP7, DVL3, DYNC1LI1, DYNC2I2, E2F3, E2F4, ECI1, EDC4, EDEM1, EDEM2, EEF1A1, EEF1B2, EEF1E1, EEF2, EFNB1, EHD4, EIF1, EIF2AK4, EIF2B1, EIF2S3, EIF3A, EIF3L, EIF4A3, EIF4EBP2, EIF4G2, EIPR1, ELK3, ELK4, ELMO2, ELP4, EMC1, EMILIN1, ENAH, ENG, ENPP1, ENTR1, ENTREP3, EPC1, EPC2, EPHA2, EPHA3, EPHA4, EPHA7, EPHB4, EPHX1, EPN2, EPS15, ERBIN, ERCC6L, ERF, ERICH1, ERLEC1, ERLIN1, ERLIN2, ERRFI1, ESCO1, ESCO2, ESPL1, ESRRA, ETS2, EXOC6, EXOC6B, EXOSC1, EXOSC4, EXT1, EXT2, EXTL3, EZH2, F2R, F2RL2, FABP5, FAF2, FAM120A, FAM135A, FAM13A, FAM13B, FAM193A, FAM220A, FAM53C, FAM89B, FANCE, FAP, FAS, FBLIM1, FBN1, FBN2, FBXL17, FBXL18, FBXL6, FBXO45, FBXO5, FBXW5, FDX1, FDX2, FGD1, FGFR1, FHL3, FITM2, FKRP, FKTN, FLRT2, FN3KRP, FNIP1, FOXK2, FRG2, FRMD8, FSD1L, FSTL3, FUCA1, FUNDC1, FURIN, GABARAPL2, GALNT11, GALNT14, GARRE1, GBE1, GCDH, GDE1, GDF11, GDF6, GEMIN4, GGCX, GGH, GGPS1, GIGYF1, GINM1, GIT2, GJA1, GLA, GLB1, GLCE, GLIPR1, GLIS2, GLRX5, GLT8D1, GMCL1, GNA11, GNAQ, GNB5, GOLIM4, GOLM1, GOLM2, GON7, GPAT4, GPATCH2L, GPBP1L1, GPN3, GPR107, GPR137B, GPRIN1, GPS2, GPX8, GRAMD1A, GRB2, GRPEL2, GRSF1, GTF2B, GTF2F1, GTF2H1, GTF2H3, GTPBP2, H3-3B, HABP4, HACL2, HADHB, HAUS4, HDAC5, HECA, HELZ2, HGSNAT, HILPDA, HIPK2, HIVEP2, HM13, HMGXB4, HNRNPF, HOMER1, HOMER3, HOXC8, HOXD8, HP1BP3, HPCAL1, HPRT1, HSD17B12, HSP90AA1, HSP90AB1, HSPA13, HSPA5, HSPE1-MOB4, ICMT, ID1, IFFO2, IFNAR1, IFNGR1, IFT22, IFT54, IGF1R, IGF2R, IKBKG, IL17RA, IL7R, IMMP1L, IMPACT, IMPDH1, INA, INIP, INO80, INTS6, IP6K1, IPO11, IPO9, IQGAP1, IQGAP3, IRS1, ISY1-RAB43, ITGA5, ITGAV, ITGB1, ITPKC, JAG1, JAGN1, JCAD, JDP2, JMJD4, JUP, KANK2, KANSL1, KANSL2, KAT7, KCMF1, KCNE4, KCNG1, KCTD1, KCTD5, KIAA1143, KIAA1958, KIF11, KIF18B, KIF1C, KIF20A, KIF3B, KIF3C, KIRREL1, KLF3, KLHL13, KLHL2, KLHL42, KMT2D, KPNA6, KRABD4, KRT18, L2HGDH, LAMB1, LAMC1, LANCL2, LATS2, LAYN, LDLR, LDLRAD3, LDLRAP1, LETMD1, LIMD1, LIX1L, LLPH, LMAN1, LMAN2, LMAN2L, LMBR1, LMBRD2, LMNB2, LNPEP, LPAR1, LRCH3, LRFN4, LRFN5, LRIG1, LRP1, LRP12, LRPAP1, LRRC41, LRRC47, LRRC8A, LSM1, LSM10, LSM14B, LSM6, LSM8, LZTR1, LZTS2, MAGT1, MAML1, MAN1A2, MAP1B, MAP2K1, MAP2K2, MAP3K20, MAPK1, MAPK14, MAPK9, MAPKAPK5, MARK2, MAT2A, MAT2B, MAVS, MBD5, MBLAC2, MBNL1, MBNL2, MBTPS1, MCAM, MCOLN1, MCU, MECP2, MED4, MEF2D, MEGF8, MET, METRNL, MEX3C, MIB1, MICA, MIGA2, MINK1, MIPOL1, MLEC, MLLT6, MLXIP, MMP14, MMP16, MOAP1, MOB3A, MOGS, MORC2, MPV17L2, MPZL1, MREG, MRPL44, MRPL49, MRPS18B, MRRF, MSMO1, MTAP, MTMR9, MTRES1, MTSS2, MYBBP1A, MYLIP, MYO1C, MYO1E, NAA15, NAA30, NACC1, NACC2, NAGA, NAT9, NCAPD2, NCDN, NCK2, NCOA2, NCS1, NDC80, NDST1, NDUFB2, NDUFS3, NECAP2, NEDD1, NEK1, NEO1, NES, NETO2, NFATC3, NFE2L2, NFE2L3, NFIA, NFIX, NFRKB, NHLRC2, NIBAN1, NIBAN2, NIFK, NIP7, NLE1, NLN, NOCT, NONO, NOP56, NOTCH1, NOTCH3, NPAS2, NPC1, NPTN, NPTXR, NR1H2, NR2C2AP, NR2F6, NSL1, NSMCE2, NT5C3A, NT5E, NTSR1, NUB1, NUBPL, NUCKS1, NUDCD1, NUDCD2, NUDT11, NUDT19, NUP160, OAZ2, OCRL, OGFOD3, OGFRL1, ORC6, OSBPL1A, OSBPL5, OSMR, OSTC, P3H1, P3H4, P4HTM, PACC1, PAK2, PALLD, PAM, PAPSS2, PARP1, PAWR, PBXIP1, PCBD2, PCDH18, PCGF2, PCGF5, PCIF1, PCMTD1, PCSK6, PCYOX1, PCYT1A, PCYT2, PDE6D, PDIA5, PDPR, PDSS1, PEDS1, PEX16, PGAP6, PGM2L1, PGPEP1, PHF23, PI4K2B, PIBF1, PIEZO2, PIGH, PIGS, PIGW, PILRB, PIMREG, PIP5K1C, PITPNA, PITPNM1, PKD1, PKD2, PKIA, PKMYT1, PKN3, PLA2G12A, PLA2G15, PLAGL2, PLAT, PLEKHJ1, PLEKHM1, PLEKHO1, PLK3, PLPBP, PLXDC2, PLXNA1, PLXNB1, PMEPA1, PNMA2, PNPLA6, PNRC2, POFUT1, POGLUT1, POLR2J, POLR2K, POLR3C, POLR3H, POM121C, PON2, POP7, POR, PPARD, PPCS, PPIL4, PPM1F, PPP1R10, PPP1R15A, PPP1R37, PPP3CA, PPP3R1, PPP6R1, PPRC1, PRC1, PRDM4, PREX1, PRIM1, PRKACB, PRKAG2, PRKCE, PRNP, PROS1, PRPSAP1, PRR11, PRR14, PRRC2A, PSAT1, PSKH1, PSMC3IP, PSMD4, PSME3IP1, PTEN, PTPN1, PTPN14, PTPN4, PTPN9, PTPRA, PTTG1IP, PUM1, PUM2, PWWP3A, PXMP2, PYCR2, QPCTL, QSOX2, R3HDM4, RAB10, RAB11FIP3, RAB21, RAB5A, RAB5B, RAB7A, RAB8A, RABGGTB, RABIF, RACGAP1, RAD51D, RAI1, RANGAP1, RAP1GDS1, RAPGEF1, RASSF1, RBCK1, RBFA, RBM19, RBMS2, RBMX2, RCC1L, RCN2, RDH11, REEP5, RELT, RERE, RETREG2, RFK, RFT1, RGP1, RHBDD3, RHOBTB3, RHOQ, RMDN3, RMI2, RNASET2, RNF103, RNF11, RNF111, RNF126, RNF13, RNF130, RNF217, RNF25, RNF34, RNF40, ROCK2, RPA1, RPAP2, RPL18, RPL21, RPL24, RPL26, RPL27A, RPL29, RPL31, RPL34, RPL35A, RPL36, RPL4, RPL5, RPL6, RPN1, RPP14, RPRD1A, RPRD1B, RPS13, RPS15A, RPS18, RPS29, RPS3A, RPS6, RPS6KA3, RPS6KC1, RPS7, RPS8, RRP1B, RRP7A, RSL1D1, RSU1, RTN4, RUBCNL, RUFY1, RUSC2, RXRA, S1PR1, SACS, SAMD1, SAMHD1, SAP18, SAPCD2, SARM1, SASS6, SCAF8, SCARB2, SCG2, SCRIB, SDC4, SDHAF2, SEC11A, SEC14L1, SEC62, SEL1L3, SEMA3A, SEMA3C, SEMA3D, SEMA4B, SEMA4C, SENP3, SEPTIN6, SERPINB6, SETD7, SF3B4, SGCE, SGMS1, SGPP1, SGTA, SH2B1, SH2B3, SH3BGRL2, SH3D19, SH3GLB1, SH3PXD2A, SHF, SHQ1, SIAH2, SIK3, SIL1, SIRPA, SKA3, SLAIN1, SLC12A7, SLC12A9, SLC16A9, SLC17A5, SLC19A1, SLC1A4, SLC1A5, SLC20A2, SLC25A32, SLC26A11, SLC29A2, SLC2A13, SLC35A4, SLC35F6, SLC35H1, SLC37A3, SLC38A10, SLC38A12, SLC38A7, SLC39A13, SLC39A6, SLC39A7, SLC48A1, SLC6A8, SLC6A9, SLC7A5, SLC9A1, SLC9A7, SLC9B2, SLC9D1, SLCO4A1, SLIT2, SMAD5, SMAD6, SMAGP, SMARCA2, SMARCC1, SMARCD2, SMC3, SMG6, SMG9, SMIM13, SMOX, SMURF2, SNAPC1, SNAPC4, SNIP1, SNTB2, SNX1, SNX33, SORT1, SP3, SPAG5, SPATA2, SPCS3, SPEN, SPINDOC, SPIRE1, SPNS1, SPRING1, SPRY2, SPRYD3, SPSB1, SPTLC1, SPTLC2, SPTSSA, SQLE, SREBF1, SREBF2, SREK1IP1, SRF, SRPK2, SS18L1, ST3GAL2, ST6GALNAC6, STAG1, STAM, STARD3, STIM1, STRBP, STUB1, STX12, STX5, STX7, STXBP5, SUGP1, SUN1, SUN2, SURF4, SYF2, SYT1, SYVN1, TAB1, TACC1, TAF12, TAF3, TAFA2, TANK, TBC1D20, TBC1D24, TBC1D25, TBC1D9, TBL2, TCAF1, TCAIM, TCF4, TCTA, TCTN1, TCTN3, TECPR2, TELO2, TENT5A, TERF2IP, TES, TEX2, TFAP2A, TFDP1, TFRC, TGFB1I1, TGFB2, TGOLN2, TGS1, TIAL1, TIGAR, TIMP3, TJAP1, TM2D2, TM9SF1, TM9SF3, TM9SF4, TMA16, TMED2, TMEM106B, TMEM115, TMEM123, TMEM129, TMEM131L, TMEM161A, TMEM165, TMEM179B, TMEM181, TMEM222, TMEM237, TMEM243, TMEM248, TMEM250, TMEM258, TMEM259, TMEM41A, TMEM43, TMEM47, TMEM69, TMEM87B, TMX3, TNFRSF10A, TNFRSF10D, TNFSF9, TNIP2, TNK2, TOB2, TOLLIP, TOM1L1, TOMM7, TOR1A, TOR1AIP1, TP53I13, TP53RK, TPRA1, TPRG1L, TRAM2, TRHDE, TRIB3, TRIM11, TRIM32, TRIM65, TRIOBP, TRIP11, TRIP4, TRIP6, TRMT11, TRMT5, TRMT9B, TSC22D1, TSFM, TSHZ3, TSPAN3, TSPAN6, TSPAN9, TSR1, TST, TTBK2, TTC1, TTC17, TTC19, TUSC3, TVP23B, TWF2, TWNK, TWSG1, TYRO3, UBA2, UBB, UBE2K, UBE2T, UBE2W, UBE2Z, UBE3C, UBFD1, UBLCP1, UBP1, UBTF, UCK1, UFC1, UGGT1, UGGT2, ULK1, UNC119B, UNC50, UNK, UNKL, UPF1, UPF2, URM1, USP14, USP31, USP36, USP38, UTP14A, UTP23, UVRAG, UXS1, VAMP2, VANGL2, VAPA, VASN, VASP, VMA21, VSTM2L, VTI1A, WAPL, WASL, WDFY2, WDR43, WWC3, WWTR1, XRCC2, XYLT2, YAF2, YIPF3, YIPF5, YTHDF3, YWHAG, YY1, ZBED3, ZBED4, ZBTB33, ZBTB7A, ZBTB8A, ZC3H12C, ZC3H14, ZC3H7B, ZDHHC17, ZDHHC3, ZDHHC5, ZDHHC9, ZFAND2A, ZFAND6, ZFP36L2, ZFP90, ZKSCAN1, ZNF134, ZNF140, ZNF185, ZNF195, ZNF207, ZNF213, ZNF25, ZNF250, ZNF251, ZNF260, ZNF264, ZNF274, ZNF292, ZNF302, ZNF331, ZNF354C, ZNF367, ZNF408, ZNF41, ZNF430, ZNF431, ZNF48, ZNF532, ZNF551, ZNF622, ZNF697, ZNF70, ZNF704, ZNF708, ZNF71, ZNF740, ZNF75D, ZNF76, ZNF765, ZNF766, ZNF791, ZNG1B, ZNG1C, ZNG1E, ZZZ3

Column: 41467_2025_61725_MOESM12_ESM.xlsx-FigS1f-FigS1f_overlap
Genes (166): ABRAXAS2, ACTR10, AGFG2, AMFR, ARPC5, ARPC5L, ASF1B, ATG5, ATP1A1, ATP8B2, B4GALT1, BRD7, BRF2, BTN2A1, C5orf15, CALM1, CAMLG, CBX4, CCNA2, CDC37L1, CDCA8, CDH11, CEP112, CEP55, CERK, CKAP4, CLMP, CWF19L2, CYBRD1, DEGS1, DESI2, DGCR8, DIS3L, DNAJB9, E2F1, EEIG1, EMC7, EMC8, ERO1A, ETV5, EVI5, FADD, FAM114A1, FBXL12, FKBP14, FYCO1, GALNT1, GLRB, GLUL, GNPDA2, GOLPH3, H2AZ1, HACE1, HERPUD1, HMMR, IFNGR2, INSIG2, JOSD1, JPT1, KBTBD11, KCTD2, KDSR, KMT2E, KPNA2, KRCC1, LMBRD1, LONRF1, LRRC8D, M6PR, MAD2L1BP, MAN2A1, MCFD2, MESD, METTL15, MRFAP1L1, MRPL18, MUL1, MYEOV, NAA20, NAP1L4, NDUFV2, NEK7, NOB1, NOP16, NOP58, NPM3, NTNG1, OCIAD1, ODC1, PCDH10, PCDH7, PCNA, PEX13, PIP4P1, PLAU, PNP, PPHLN1, PPM1G, PRSS23, PTMA, PUDP, PUS7, RAB23, RAN, RARA, RFTN1, RGS10, RNF149, RPL22L1, SACK1D, SDC3, SDF2, SERPINE1, SGTB, SLC1A1, SLC35A5, SLC35B3, SLC35F2, SLC6A15, SLC9A6, SMG8, SMO, SNX18, SNX5, SRPRA, ST3GAL5, ST7L, STC2, STX6, SYDE1, SYNGR2, TADA2B, TAX1BP1, TGFBR2, TMED10, TMEM233, TMEM97, TOR1B, TOR3A, TPRN, TRAK2, TRAPPC2, TRIAP1, TRIM35, TSPAN5, TXNDC15, TXNIP, UBAP1, UBE2R2, UMPS, UQCRFS1, VPS37C, VPS45, WBP1L, WDR37, YPEL5, YWHAH, ZCCHC9, ZEB2, ZFAND1, ZFYVE21, ZNF23, ZNF277, ZNFX1, ZNRF1, ZPR1

Column: 41467_2025_61725_MOESM12_ESM.xlsx-FigS1f-FigS1f_right
Genes (482): AAGAB, AATF, ABCB7, ABT1, ACACA, ACBD3, ACTR3, ADCK2, AIMP1, AKAP1, ALAS1, ALG6, ANGEL2, ANKLE2, ANP32A, ANP32B, APEX2, APIP, APPL2, ARFGAP3, ARHGAP42, ARL13B, ARL8A, ARMC1, ASF1A, ATG12, ATP6V0A2, AUNIP, AURKA, AURKB, AZI2, B3GNT9, BAG1, BAIAP2, BCAS2, BCL10, BCL9, BFAR, BLTP3B, BLZF1, BNIP3, BOD1, BPNT1, BRIX1, BTBD10, BTF3L4, BTG3, C11orf58, C6orf62, CACYBP, CALM2, CAPZA2, CARD8, CASP8, CCDC25, CCDC34, CCDC59, CCDC88C, CCDC9, CCDC90B, CCNC, CCNF, CD2BP2, CD58, CDCA7, CDK1, CDK13, CDK5RAP2, CDK7, CDV3, CEP20, CGRRF1, CHKA, CHP1, CKAP2, CLDND1, CLP1, CNOT7, COMMD7, COMMD8, COPB1, COPS3, CPSF3, CRTC2, CSRNP2, CTDSPL, CTNNAL1, CTPS1, CYB561, CYB5D1, CYB5R4, CYP4V2, DBF4, DCBLD1, DDX1, DDX3X, DERL2, DGKG, DHX32, DHX8, DIABLO, DIPK2A, DNAJB1, DNAJC19, DNAJC2, DNAJC24, DNAJC8, DNAJC9, DNM1L, DPM1, DSEL, DUSP3, DZIP3, EBPL, ECHDC1, EDC3, EIF1AX, EIF3E, EIF4E, EIF4ENIF1, ELF4, ELOA, ERGIC2, ETAA1, ETF1, ETV6, EXOSC3, EXOSC8, FAHD1, FASTKD2, FBXL5, FBXO33, FBXW11, FEN1, FEZ2, FNTB, FRMD6, FZD4, GBP3, GCC1, GLRX3, GLTP, GMEB2, GMNN, GNL2, GNPAT, GOLGA5, GPBP1, GSE1, GTF2A2, GTF2E1, GTF2E2, GTF2IRD1, HAUS8, HBP1, HDGFL3, HMGA2, HMGCS1, HNRNPAB, HNRNPD, HNRNPDL, HNRNPH3, HNRNPR, HSD17B7, HSDL1, HSPA14, HSPA8, HSPA9, HYAL2, HYCC2, ICE2, ID3, IDH3A, IFIT5, IFT38, IL10RB, INTS10, ISY1, ITGB1BP1, JADE1, JADE2, JAK2, JMJD6, KAT14, KCTD9, KDM2B, KLF11, KLHL12, LCMT1, LEO1, LGALS8, LONP2, LRCH1, LSM12, LTV1, LYRM2, MAD2L1, MAGOH, MAGOHB, MAP3K3, MAP3K4, MAP3K7, MARCHF5, MBIP, MCM6, MCTP1, MCTS1, MED17, MED19, MEF2A, MEMO1, METAP2, MFHAS1, MFN1, MFSD8, MICU1, MIER1, MIER2, MINDY3, MIX23, MKKS, MLLT11, MOB1A, MPHOSPH10, MPHOSPH6, MRGBP, MRPL10, MRPL40, MRPL50, MRPL51, MRPS22, MRPS23, MRPS6, MSH2, MTCL1, MTERF3, MTFR1, MTREX, MTX2, MUS81, MYL12A, MZT1, NASP, NAXD, NBPF9, NCOA7, NDUFA5, NDUFAF2, NDUFC1, NECTIN3, NFU1, NFYA, NGDN, NGLY1, NOA1, NOL4L, NPEPPS, NPM1, NR1D2, NRBF2, NRN1, NSA2, NSMAF, NUDCD3, NUDT12, NUFIP1, NUP42, NUSAP1, NXT1, ODF2L, ODR4, OFD1, ORC3, ORC5, ORMDL1, OSBP, PAFAH1B2, PANX1, PAPOLA, PARD3, PARL, PARP14, PARP2, PBDC1, PCF11, PDCD2, PDE7A, PDE8A, PDRG1, PDSS2, PELO, PFDN1, PFDN4, PGF, PHF1, PIAS2, PIAS4, PIK3C3, PIP4K2C, PLEKHB2, PLK1, POLB, POLD3, POLE3, POLR1B, POLR1E, POLR1F, POLR2H, POLR3G, POMP, POP5, PPA1, PPIG, PPP2CA, PPP2R5C, PPP3CC, PPP4R3A, PRKRA, PRPF3, PRPS2, PRR3, PSMA2, PSMG2, PTPN12, PTPN2, PUM3, PYM1, RAB29, RAB2B, RAD18, RAE1, RAI14, RALBP1, RAMAC, RBM18, RBM22, RBM34, RBM4B, RDH14, RGL1, RIOK1, RIT1, RND3, RNF139, RNF185, RNF19B, RNF2, RNF38, RPF1, RPL36AL, RPS27L, RPS6KB1, RRAGC, RRN3, RRP36, RTCA, RUFY2, RXYLT1, SAP30, SARAF, SBDS, SCCPDH, SCO1, SCOC, SEC23B, SEH1L, SEL1L, SELENOT, SENP2, SENP5, SF3A3, SF3B6, SFXN4, SGK3, SHCBP1, SLBP, SLC11A2, SLC25A38, SLC30A1, SLC35A2, SLC50A1, SLC61A1, SLC71A1, SLC71A2, SLITRK5, SMAD3, SMG7, SNN, SNRPB2, SNRPE, SNRPG, SNX11, SNX14, SPAG9, SRP19, SRSF11, ST3GAL4, ST7, STARD13, STARD3NL, STK17A, SUB1, SUFU, SUV39H1, SYPL1, TADA1, TBCA, TBK1, TBL1XR1, TESK1, TEX30, TGFBR1, TGIF2, THAP12, TIMM8A, TK2, TLE1, TLK2, TMEM11, TMEM126B, TMEM161B, TMEM185A, TMEM267, TMEM50B, TMEM9B, TMTC4, TNFRSF12A, TOP2A, TOX4, TP53BP1, TPT1, TRIM27, TSLIG3A, TTC4, TTC9, TTK, TXLNG, TYW3, UBE2B, UBE2L3, UBE2N, UBE2Q1, UBXN4, UBXN8, UFM1, UFSP2, UQCC4, URB2, URI1, USP15, USP3, USP46, UTP15, UTP4, VDAC3, VEZF1, VIRMA, VOPP1, VPS26C, VPS37A, VRK1, WDR82, WEE1, WTAP, XRN2, YIPF6, YME1L1, YRDC, ZBTB14, ZBTB2, ZBTB24, ZBTB4, ZDHHC18, ZFTA, ZNF219, ZNF22, ZNF248, ZNF3, ZNF33A, ZNF354A, ZNF576, ZNRF3

Column: 41467_2025_61725_MOESM12_ESM.xlsx-FigS1g-FigS1g_left
Genes (1520): A1BG, AARS1, ABCA10, ABCC3, ABCC4, ABHD15, ABHD3, ABHD6, ABRAXAS2, ACAD8, ACAP2, ACAT2, ACOT8, ACSL4, ACSS2, ACTB, ACTR10, ACVR1, ACYP2, ADAM10, ADAM12, ADAM17, ADAM22, ADAMTS14, ADAMTSL3, ADAP1, ADIPOR1, ADISSP, ADK, ADNP2, AFG2A, AFM, AGFG2, AGO1, AGPAT2, AGPAT5, AHSA1, AK3, AKT2, AKTIP, ALDH16A1, ALDH7A1, ALDOA, ALG1, ALG3, AMFR, AMOTL1, AMT, ANAPC11, ANGPT1, ANKDD1B, ANKH, ANKRA2, ANKRD13C, ANKRD17, ANLN, ANO3, ANO4, ANTXR1, ANTXR2, ANXA2, ANXA4, AP1G2, AP1M2, AP1S1, AP1S3, AP3B1, AP3D1, AP4B1, AP5B1, APBA1, APLF, APLP1, APOA1, APOBEC3C, APOLD1, ARF3, ARFGAP2, ARHGAP10, ARHGAP12, ARHGAP18, ARHGEF11, ARHGEF4, ARID5B, ARK2C, ARL10, ARL14EP, ARL2, ARL5A, ARMC8, ARMH1, ARMH3, ARPC1B, ARPC5, ARPC5L, ARSJ, ARSK, ASB5, ASL, ASPNAT, ASPSCR1, ATAD1, ATF1, ATF6, ATG10, ATG5, ATL3, ATP1A1, ATP1B3, ATP5F1B, ATP5F1E, ATP5MG, ATP5PB, ATP5PF, ATP6V0E1, ATP6V1D, ATP6V1G2, ATP8A2, ATP8B2, ATRIP, ATXN7, ATXN7L3, AXL, AZIN1, B3GALNT2, B3GAT3, B3GLCT, B3GNT2, B4GALT1, B4GALT3, B9D2, BACH2, BAG2, BAIAP2L2, BAP1, BBS1, BCAP29, BCAR3, BCAS4, BCDIN3D, BCL6, BEND6, BFSP1, BLOC1S5, BMP6, BMPER, BMPR1B, BOK, BRD7, BRF2, BRK1, BSDC1, BTG1, BTN3A2, C11orf68, C12orf75, C14orf93, C15orf40, C19orf25, C1GALT1, C1QBP, C1R, C1orf122, C2orf76, C3, C6orf136, C8orf76, C9orf85, CA11, CACNA2D1, CACNB3, CAD, CADPS2, CALM1, CALR, CALU, CAMK1G, CAMKK2, CAMSAP2, CAPN1, CAPRIN1, CARM1, CARMIL1, CASD1, CASP8AP2, CASTOR2, CATSPERE, CBR1, CBX4, CBY1, CCDC102B, CCDC112, CCDC126, CCDC134, CCDC138, CCDC146, CCDC171, CCDC47, CCDC51, CCDC66, CCDC77, CCDC92, CCM2, CCN2, CCNA2, CCNB1IP1, CCNY, CCZ1, CD164, CD2AP, CD44, CD47, CD81, CD82, CDC37L1, CDC42BPB, CDC42BPG, CDC42EP5, CDC42SE2, CDIPT, CDK12, CDK2AP1, CDK6, CDON, CDT1, CEND1, CENPA, CENPF, CENPQ, CEP112, CEP55, CEPT1, CERK, CERS5, CES2, CES3, CFAP20, CFAP97, CFB, CFI, CFL1, CGA, CGREF1, CHCHD10, CHIC1, CHIC2, CHMP3, CHST11, CHST7, CIDEA, CILP2, CIPC, CIRBP, CKB, CLASP2, CLCC1, CLDN1, CLEC2D, CLIC4, CLMB, CLMP, CLSTN3, CMKLR2, CMPK1, CNBP, CNEP1R1, CNNM3, CNNM4, CNOT10, CNPY2, CNST, COA4, COL12A1, COL13A1, COL15A1, COL1A2, COL8A1, COLEC12, COMMD2, COPZ1, COPZ2, CORIN, COX20, COX6A1, COX8A, CPD, CPE, CPNE2, CPSF2, CPSF6, CPT1C, CR1L, CREB3L2, CREB3L4, CRIP2, CRISPLD2, CRK, CRKL, CRTC3, CRYAB, CRYZL1, CSF1R, CSF2, CSGALNACT1, CSNK1A1, CSTF3, CTDSP1, CTSA, CTSB, CTSL, CTSS, CTTNBP2, CTXN1, CUBN, CUL2, CWF19L2, CXCL1, CXCL2, CXCL6, CXXC1, CYB5D2, CYB5R1, CYB5R3, CYBA, CYP27C1, CYP2J2, CYP7B1, CYTL1, DAB2, DAB2IP, DACT3, DAP, DBR1, DCP1A, DCTN1, DDX19A, DENND4A, DENND5A, DESI1, DESI2, DGCR8, DGLUCY, DHCR24, DHRS1, DHRS11, DHRS7B, DHTKD1, DHX29, DIAPH3, DIS3L, DLC1, DLG1, DLST, DNAJA3, DNAJB4, DNAJC1, DNAJC16, DNAJC18, DNAJC3, DNAJC5, DNER, DPH5, DPY19L4, DPYSL5, DRAXIN, DTWD2, DTX3, DTX3L, DUOXA1, DUSP1, DUSP16, DYNC1LI1, DYNC2I2, DYRK1B, E2F1, E2F3, EBF4, EBI3, EDN1, EEF1A2, EEF1AKMT3, EEF1E1, EFCAB11, EFEMP1, EFNA2, EFNA4, EHD4, EIF1, EIF2AK4, EIF2B1, EIF2D, EIF3A, EIF4A3, EIF4EBP2, EIF4G2, EIPR1, ELAPOR1, ELK3, ELMO2, ELMOD3, ELP4, EMC7, EMC8, EMID1, ENAH, ENG, ENPP1, ENTREP2, ENTREP3, EPC2, EPHA2, EPHA3, EPHA7, EPHX1, EPN2, EPS15, ERBIN, ERCC6L, ERGIC3, ERICH1, ERLEC1, ERLIN2, ERO1A, ESCO1, ESCO2, ESRRA, ETFB, ETS2, ETV5, ETV7, EVI5, EXOC6, EXOC6B, EXOSC1, EXOSC4, EXT2, EXTL3, EZH2, F2RL2, FABP5, FAM110B, FAM114A1, FAM117A, FAM135A, FAM13A, FAM13B, FAM149B1, FAM171A2, FAM193A, FAM220A, FAM241A, FANCE, FAP, FAS, FAU, FBLIM1, FBLN1, FBN2, FBXL17, FBXO44, FBXO45, FBXW10B, FCRLB, FDX1, FDX2, FGD1, FGF12, FGF22, FGL2, FICD, FIS1, FITM2, FKBP11, FKBP1A, FKBP7, FKRP, FKTN, FLYWCH2, FN3KRP, FNDC1, FNIP1, FRG2, FRMD8, FSD1L, FUNDC1, FURIN, FUS, FUT1, FYCO1, GABARAPL2, GAL3ST4, GALNT1, GALNT11, GALNT14, GALNT15, GALNT9, GAP43, GARRE1, GBE1, GCDH, GDPD3, GEMIN4, GET3, GFRA2, GFRA3, GFUS, GGH, GGT5, GIMAP8, GINM1, GIT2, GJA1, GLA, GLIPR1, GLRB, GLRX5, GMCL1, GNA11, GNAL, GNAQ, GNB5, GNPDA2, GOLM2, GOLPH3, GP1BB, GPAT4, GPBP1L1, GPN3, GPR137B, GPR137C, GPR143, GPR183, GPR19, GPR37, GPR68, GPRIN1, GPS2, GPX8, GRAMD1A, GRB14, GRB2, GRIPAP1, GRPEL2, GRSF1, GSN, GSTK1, GSTP1, GTF2B, GTF2H1, GTF2H3, H2AZ1, H3-3B, HABP4, HACE1, HACL2, HADHB, HAUS4, HCN3, HDAC11, HDAC5, HECA, HILPDA, HINFP, HIPK2, HMGCL, HMMR, HOMER1, HOMER3, HOXC13, HOXC8, HOXD8, HPCAL1, HPRT1, HRH2, HSBP1, HSD17B12, HSP90AA1, HSPA13, HTR7, ICAM1, ID1, IFI27L1, IFI6, IFIH1, IFNGR1, IFT22, IFT54, IGSF8, IKBKG, IL13RA1, IL15, IL20RB, IL3RA, IL6, IL7, IL7R, IMMP1L, IMPACT, INIP, INO80, INSIG2, INTS6, IPO11, IPO9, IQCK, IQGAP1, IRAK2, IRS1, ISG20, ITGA10, ITGA8, ITGA9, ITGB3, ITGB4, ITGB8, ITM2A, ITM2B, ITPKC, JAG1, JAGN1, JAM2, JAZF1, JPT1, JUP, KANSL1, KANSL2, KAT2B, KAT7, KATNB1, KBTBD11, KCMF1, KCNE3, KCNN4, KCTD5, KDELR3, KDSR, KICS2, KIF11, KIF1A, KIF1C, KIF26A, KIF3B, KIF3C, KLF15, KLF3, KLHDC8A, KLHL13, KLHL2, KLHL25, KLHL26, KPNA6, KRABD4, KRT18, KRTCAP2, KYNU, L1CAM, L2HGDH, LAMC2, LANCL2, LARGE2, LAYN, LCA5, LCTL, LDB2, LDLRAD3, LEFTY1, LGALS12, LIMD1, LIN7B, LIPT2, LLPH, LMAN1, LMAN2L, LMBR1, LMBRD1, LMBRD2, LMNB2, LMO2, LNP1, LNPEP, LNX1, LOXL3, LPAR1, LPL, LRFN4, LRFN5, LRIG1, LRP4, LRP8, LRRC17, LRRC47, LRRC8A, LRRC8D, LSM1, LSM14B, LSM6, LVRN, LYSMD2, LYVE1, MAD2L1BP, MAGT1, MAMDC2, MAN1A1, MAN1A2, MAN2B1, MAP1B, MAP2K1, MAP2K2, MAP3K10, MAP3K12, MAP3K20, MAP3K7CL, MAPK1, MAPK14, MAPK9, MAPKAPK5, MARCHF3, MARK2, MAT2A, MAT2B, MBLAC2, MBNL1, MCEE, MCF2L2, MCFD2, MCOLN1, MCU, MED31, MED4, MEF2C, MEF2D, MESD, MET, METRNL, METTL15, METTL22, MFAP4, MGP, MIB1, MICA, MIGA2, MIPOL1, MKX, MLIP, MLYCD, MMD, MMP1, MMP10, MMP12, MMP13, MMP16, MMP19, MMP3, MMP7, MMP9, MOAP1, MOB3A, MOCOS, MOGS, MORC2, MOXD1, MPP3, MPP4, MPPE1, MPV17L2, MREG, MRFAP1L1, MRPL18, MRPL49, MRPS18B, MRRF, MSH4, MSMO1, MSMP, MSRB2, MTAP, MTMR9, MTRES1, MTSS2, MUC22, MVD, MXI1, MXRA7, MYB, MYBBP1A, MYEOV, MYH15, MYH9, MYO1C, MYO1D, MYPN, NAA15, NAA20, NAA30, NACC1, NAP1L4, NCAPD2, NCAPH2, NCK2, NCOA2, NCS1, NDRG3, NDUFS3, NDUFV2, NEBL, NECAP2, NEDD1, NEIL3, NEK1, NEK11, NEK7, NEK9, NENF, NEO1, NES, NEXN, NFATC3, NFE2L2, NFE2L3, NFIA, NFRKB, NHLRC2, NIBAN2, NIFK, NIM1K, NIP7, NIPAL3, NLE1, NLN, NOB1, NOCT, NOP16, NOP58, NOX5, NPAS2, NPM3, NPTN, NPTX2, NR1H2, NR2C2AP, NR2F1, NR2F6, NRROS, NSMCE2, NT5C3A, NTN1, NTSR1, NUBPL, NUCKS1, NUDCD1, NUDT11, NUDT13, NUDT19, NUP160, OAZ2, ODAD2, ODC1, OGFOD3, OGFRL1, OPHN1, ORC6, OSCAR, OSMR, OSTC, P4HTM, PACC1, PAK2, PALLD, PALM, PAM, PAMR1, PANK1, PAPSS2, PAQR7, PARP1, PARP12, PARS2, PAWR, PC, PCBD1, PCBD2, PCGF1, PCGF2, PCGF5, PCIF1, PCMTD1, PCNA, PCOLCE2, PCSK2, PCSK6, PCYOX1, PCYOX1L, PCYT1A, PDAP1, PDCD1, PDE6D, PDPR, PDZD11, PEA15, PENK, PEX16, PFDN2, PGAP3, PGAP6, PGM2L1, PGPEP1, PHEX, PHF23, PI4K2B, PIBF1, PID1, PIEZO2, PIGH, PIGK, PIGO, PIGW, PIN1, PIP4P1, PITPNM3, PKIA, PKN1, PLA2G12A, PLA2G15, PLA2G4C, PLAU, PLEKHA4, PLEKHM1, PLEKHO1, PLK2, PLK3, PLSCR4, PLXNA2, PMEPA1, PNMA2, PNP, PNPLA6, POFUT1, POGLUT1, POGLUT3, POLR2J, POLR2K, POLR3C, POLR3H, POM121C, PON2, POP7, POPDC2, POR, PPCS, PPHLN1, PPIL4, PPL, PPM1F, PPM1G, PPP1R12C, PPP1R13B, PPP1R15A, PPP3CA, PPP3R1, PPP6R1, PRELID1, PREX1, PRIM1, PRKACB, PRKAG2, PRKCE, PROS1, PRPSAP1, PRRT3, PRRX1, PRRX2, PSAT1, PSD, PSKH1, PSMC3IP, PSMD4, PSME3IP1, PTEN, PTGER4, PTGFR, PTGR1, PTGS2, PTPN4, PTPN9, PTPRA, PTPRO, PTTG1IP, PTX3, PUDP, PUM1, PUM2, PUS7, PXMP2, QPCTL, QSOX2, RAB10, RAB21, RAB23, RAB27A, RAB5A, RAB5B, RAB6B, RAB7A, RAB8A, RABIF, RAC2, RAD51D, RAI1, RAN, RANGAP1, RAP1GDS1, RAPGEF1, RARA, RASL12, RASSF1, RBFA, RBM19, RBMX2, RCC1L, RCN2, RCN3, RDH11, RECQL4, REEP5, RERE, RET, RETREG2, RETSAT, RFK, RFT1, RFX1, RFX2, RGP1, RGS10, RGS18, RGS20, RGS9, RHOBTB3, RHOQ, RILPL2, RIMS3, RMDN3, RMI2, RNF103, RNF11, RNF111, RNF126, RNF13, RNF130, RNF217, RNF25, RNF40, RNH1, ROCK2, RPA1, RPL22L1, RPN1, RPP14, RPRD1A, RPRD1B, RPS6KA3, RPS6KA5, RPS6KC1, RRP1B, RRP7A, RSU1, RTL3, RTN3, RTN4, RUBCNL, RUSC2, RXRA, S1PR1, SACS, SAE1, SAMD1, SAMD14, SAMHD1, SAPCD2, SARM1, SASS6, SCAF8, SCD, SCG2, SCG5, SCN9A, SCRG1, SCRIB, SDHAF2, SDHAF4, SDK2, SEC11A, SEC62, SEL1L3, SELENBP1, SEMA3B, SEMA3C, SEMA3D, SEMA4B, SEMA7A, SENP3, SEPTIN2, SEPTIN5, SERPINB6, SERPINF1, SERPINI1, SESN2, SF3B4, SGCE, SGCG, SGMS1, SGPP1, SGSM1, SGTA, SGTB, SH2B3, SH3BGRL2, SH3BP1, SH3D19, SH3GLB1, SH3PXD2A, SHC4, SHFL, SHISA2, SHISA4, SHQ1, SIAH2, SIK3, SIL1, SKA1, SKA3, SLC12A7, SLC16A13, SLC16A4, SLC16A9, SLC1A1, SLC1A4, SLC22A4, SLC25A16, SLC25A32, SLC25A39, SLC2A13, SLC30A3, SLC35A5, SLC35B3, SLC35E4, SLC35F6, SLC35G2, SLC37A1, SLC37A3, SLC38A5, SLC38A7, SLC39A6, SLC41A2, SLC44A2, SLC44A5, SLC66A2, SLC6A9, SLC7A5, SLC9A6, SLC9A7, SLC9A9, SLC9B2, SLC9D1, SLCO2B1, SLFN13, SLIT2, SMAD6, SMAD9, SMAGP, SMARCC1, SMARCD2, SMDT1, SMG6, SMG8, SMG9, SMIM13, SMIM14, SMO, SMOX, SMPD1, SMPDL3A, SMURF2, SNAPC1, SND1, SNIP1, SNTB2, SNX1, SNX33, SORBS2, SORL1, SORT1, SP3, SPAG5, SPCS3, SPIRE1, SPNS1, SPRING1, SPRYD3, SPSB1, SPTLC1, SPTLC2, SPTSSA, SQLE, SRD5A1, SREBF1, SREK1IP1, SRPK2, SRPRA, SRSF12, SS18L1, ST3GAL2, ST3GAL5, ST7L, ST8SIA5, STAC, STAG1, STAM, STARD10, STARD3, STC1, STIM1, STMN3, STRBP, STUB1, STX12, STX5, STX6, STX7, STXBP5, SUGP1, SUMF1, SURF4, SV2C, SYDE1, SYF2, SYT1, TAB1, TACC1, TAF12, TAF3, TAFA2, TANK, TAX1BP1, TBC1D20, TBC1D24, TBC1D31, TBC1D9, TBCEL, TBCK, TBL2, TCAF1, TCAIM, TCF4, TCF7, TCN1, TCN2, TCTA, TCTN3, TENT5A, TERF2IP, TEX2, TEX261, TFDP1, TFPI2, TFRC, TGFB1I1, TGFB2, TGFB3, TGFBI, TGIF2-RAB5IF, TGS1, THAP9, THBS3, THNSL1, THOP1, TIAL1, TIGAR, TIMMDC1, TIMP2, TIMP3, TIPE1, TLCD2, TLCD4-RWDD3, TLE2, TLL2, TM2D2, TM9SF3, TMA16, TMA7, TMCO4, TMED10, TMEM106B, TMEM106C, TMEM107, TMEM109, TMEM115, TMEM117, TMEM123, TMEM131L, TMEM14A, TMEM150A, TMEM165, TMEM179B, TMEM217, TMEM223, TMEM233, TMEM234, TMEM237, TMEM248, TMEM258, TMEM35B, TMEM41A, TMEM43, TMEM47, TMEM59L, TMEM72, TMEM87B, TMEM97, TMOD2, TMTC2, TMX3, TNFAIP6, TNFRSF10A, TNFRSF10D, TNFSF18, TNFSF9, TNIP2, TNN, TNPO2, TOLLIP, TOM1L1, TOMM7, TOR1AIP1, TOR1B, TP53, TP53I13, TP53RK, TP63, TPRG1L, TPRN, TRABD, TRAK2, TRAM2, TRAPPC6A, TRHDE, TRIAP1, TRIB3, TRIM32, TRIM35, TRIM74, TRIP11, TRIP4, TRIP6, TRMT11, TRNP1, TRPC1, TSFM, TSHZ3, TSPAN11, TSPAN3, TSPAN31, TSPAN5, TSR1, TTBK2, TTC1, TTC19, TTYH2, TUSC3, TVP23B, TWF2, TWSG1, TXK, TXNDC15, TYRO3, UBA2, UBALD2, UBAP1, UBE2K, UBE2QL1, UBE2R2, UBE2T, UBE2W, UBE2Z, UBE3C, UBE3D, UBL5, UBLCP1, UBP1, UBTD1, UCK1, UCKL1, UFC1, UGGT2, ULBP2, UMPS, UNC119B, UNC50, UPF1, UPF2, UQCC5, URM1, USP14, USP31, USP36, USP38, UST, UVRAG, VANGL2, VAPA, VASN, VASP, VGF, VMA21, VPS37C, VPS45, VTI1A, VWA5A, WAPL, WASL, WBP1L, WDFY2, WDR43, WIPF1, WNT5B, WNT9A, WWC3, WWOX, WWTR1, XIRP2, XKR5, YAF2, YIPF3, YIPF5, YPEL1, YPEL2, YPEL5, YTHDF3, YY1, ZBED3, ZBED4, ZBED8, ZBED8L, ZBTB20, ZBTB26, ZBTB33, ZC3H12C, ZC3H14, ZC3H7B, ZCCHC9, ZDHHC14, ZDHHC17, ZDHHC3, ZDHHC5, ZDHHC9, ZFAND1, ZFAND2A, ZFAND6, ZFP90, ZFYVE21, ZKSCAN1, ZNF133, ZNF134, ZNF14, ZNF140, ZNF141, ZNF169, ZNF174, ZNF175, ZNF181, ZNF185, ZNF195, ZNF207, ZNF23, ZNF230, ZNF25, ZNF260, ZNF264, ZNF274, ZNF277, ZNF292, ZNF302, ZNF331, ZNF354C, ZNF41, ZNF430, ZNF431, ZNF485, ZNF501, ZNF516, ZNF519, ZNF529, ZNF532, ZNF581, ZNF582, ZNF584, ZNF597, ZNF606, ZNF622, ZNF649, ZNF674, ZNF675, ZNF697, ZNF70, ZNF704, ZNF718, ZNF740, ZNF75D, ZNF76, ZNF765, ZNF766, ZNF93, ZNG1B, ZNG1C, ZNG1E, ZNHIT1, ZNRF1, ZNRF2, ZPR1, ZZZ3
